Paper: PMC7246032
Gene lists read by software from the paper's tables and supplementary files (Rummagene). Names were converted to human gene symbols, whatever the organism studied; row order is not kept.

Column: peerj-08-9119-s005.csv--Gene_symbol; peerj-08-9119-s005.csv--Gene_Symbol
Caption: genes have been curated. Out of which 52 were under-expressed and 76 were over-expressed (**Appendix V**)  Appendix 5.Union of Differentially Expressed gene across all 3 conditions (lesional, non-lesion, peri-lesional)  Click here for additional data file
Genes (113): ACYP1, ADGRF4, ALX1, AP2B1, APBA2, APLP2, ATG2B, BCAN, BHLHE41, BMAL1, CA14, CAPN3, CDC42EP3, CDH3, CEBPG, CEP68, CLEC12B, CLOCK, CPEB2, CRABP1, CREBZF, CTDSP2, DCPS, DCT, DIP2A, DNAI3, DPP6, DPP9, EDNRB, FAM131A, FKBP4, GAPDHS, GATC, GPM6B, GPR143, GPR155, GRWD1, HNRNPA3, HNRNPD, HTATSF1, IKZF2, IRF4, IRS4, JKAMP, KCNAB2, KCNJ12, KCNJ18, KCNN2, KIAA1549L, KIF1A, KIN, KLHL42, L1CAM, LGI3, LSAMP, LZTS1, MAFG, MAGEF1, MAP9, MED14, MFN2, MFSD12, MLANA, MRPS23, MYEF2, NFIX, NOAZFP, NPAS2, OCA2, ORC2, PAGR1, PCSK2, PDPK1, PER1, PEX5, PLP1, PLPPR4, PLXNC1, PMEL, PRKX, RAB18, RBM17, RGS12, RIPK4, SEMA4C, SEMA6D, SFTPC, SLC1A4, SLC45A2, SLC6A17, SRSF1, SRSF5, SRSF9, STXBP6, TLE4, TMEM70, TP53, TRNAU1AP, TRPM1, TTYH2, TYR, TYRP1, UBALD2, UCK2, UPRT, USP47, VEPH1, WNT6, ZBTB35, ZNF280B, ZNF436, ZNF569, ZRANB1

Column: peerj-08-9119-s002.csv--Gene_symbol
Caption: and 70 genes were predicted to be over-expressed in accordance with the LogFc filter (**Appendix II**)  Appendix 2.Differentially Expressed Genes for Lesional Vitiligio  Click here for additional data file
Genes (107): ACYP1, ADGRF4, ALX1, AP2B1, APBA2, APLP2, ATG2B, BCAN, BHLHE41, BMAL1, CA14, CAPN3, CDC42EP3, CDH3, CEBPG, CLEC12B, CLOCK, CPEB2, CRABP1, CREBZF, CTDSP2, DCPS, DCT, DIP2A, DNAI3, DPP6, DPP9, EDNRB, FAM131A, FKBP4, GAPDHS, GATC, GPM6B, GPR143, GPR155, GRWD1, HNRNPA3, HTATSF1, IKZF2, IRF4, IRS4, JKAMP, KCNAB2, KCNJ12, KCNJ18, KCNN2, KIAA1549L, KIF1A, KLHL42, L1CAM, LGI3, LSAMP, LZTS1, MAFG, MAGEF1, MAP9, MED14, MFN2, MFSD12, MLANA, MRPS23, MYEF2, NFIX, NOAZFP, NPAS2, OCA2, ORC2, PAGR1, PCSK2, PDPK1, PER1, PEX5, PLP1, PLPPR4, PLXNC1, PMEL, PRKX, RAB18, RBM17, RIPK4, SEMA4C, SEMA6D, SFTPC, SLC1A4, SLC45A2, SLC6A17, SRSF1, SRSF9, STXBP6, TLE4, TMEM70, TP53, TRNAU1AP, TRPM1, TTYH2, TYR, TYRP1, UBALD2, UCK2, UPRT, USP47, VEPH1, ZBTB35, ZNF280B, ZNF436, ZNF569, ZRANB1

Column: peerj-08-9119-s001.xlsx-Target_Proteins-Protein
Caption: Bank 40 protein crystal structures were taken for molecular docking out of 50 nodes (**Appendix I**)  Appendix 1.All protein Targets  Click here for additional data file
Genes (50): ABL1, BAG3, BRCA1, CD68, CD69, CFTR, CNR1, COPS5, CUL1, EDN2, ELAVL1, ESR2, GAPDH, GBP1, GZMA, GZMK, H2AX, H3C1, HSPA8, HSPA9, HSPB1, IFIT3, INS, IQCB1, IRF1, IRF8, IRF9, ISG15, LPAR1, LRRK2, MTOR, MYC, NCF2, PCNA, PML, PPARG, PPP1CA, PRKDC, RGS1, RPL13, SIN3A, SLC25A5, SMAD2, SMAD3, SMAD4, SUMO2, TRAF1, XRCC5, XRCC6, YWHAQ

Column: peerj-08-9119-s001.xlsx-Target_Proteins-Gene_Name_ID
Caption: Bank 40 protein crystal structures were taken for molecular docking out of 50 nodes (**Appendix I**)  Appendix 1.All protein Targets  Click here for additional data file
Genes (49): ABL1, BAG3, BRCA1, CD68, CD69, CFTR, CNR1, COPS5, CUL1, EDN2, ELAVL1, ESR2, GAPDH, GBP1, GZMA, GZMK, H2AX, HSPA8, HSPA9, HSPB1, IFIT3, INS, IQCB1, IRF1, IRF8, IRF9, ISG15, LPAR1, LRRK2, MTOR, MYC, NCF2, PCNA, PML, PPARG, PPP1CA, PRKDC, RGS1, RPL13, SIN3A, SLC25A5, SMAD2, SMAD3, SMAD4, SUMO2, TRAF1, XRCC5, XRCC6, YWHAQ

Column: peerj-08-9119-s004.csv--Gene_symbol; peerj-08-9119-s004.csv--Gene_Symbol
Caption: III; Fig. 2B. For Peri-Lesional vitiligo, a total of 32 upregulated genes were curated (**Appendix IV**)  Appendix 4.Diffferentially expressed genes for Peri-Lesional Vitiligo  Click here for additional data file
Genes (28): ACYP1, APLP2, BMAL1, CEBPG, CEP68, CLOCK, CPEB2, DIP2A, HNRNPA3, HNRNPD, HTATSF1, JKAMP, MAFG, MFN2, MRPS23, ORC2, PAGR1, PDPK1, PEX5, PRKX, SRSF5, TLE4, TMEM70, TP53, UPRT, USP47, WNT6, ZNF436

Column: peerj-08-9119-s003.csv--Gene_symbol
Caption: of Non-Lesional vs healthy control, a total of 27 upregulated differential genes were identified (**Appendix III**)  Appendix 3.Differentially expressed genes for Non-Lesiional Vitiligo  Click here for additional data file
Genes (25): ACYP1, APLP2, BMAL1, CEBPG, CEP68, CPEB2, CREBZF, DIP2A, HNRNPA3, HTATSF1, JKAMP, KIN, KLHL42, MAFG, MFN2, ORC2, PAGR1, PDPK1, PEX5, PRKX, RGS12, TLE4, TMEM70, TRNAU1AP, USP47
